Paper: PMC5968553
Source: Rummagene, which extracts columns of genes from supplementary tables. Genes are given as human symbols even where the study used another organism, and not in the table's order.

Column: 12943_2018_836_MOESM2_ESM.xls-Sheet1-Table_S2_mRNAs_increased_abundance_2-fold_in_AFAP1-AS1-knockdown_A549_cells
Caption: complementary DNA (cDNA) libraries for single-end sequencing were prepared using Ion Total RNA-Seq Kit v**2**  TableS2. mRNAs increased abundance (≥2-fold) in AFAP1-AS1 knockdown A549 cells. (XLS 125 kb)
Genes (575): CCL20, DIAPH3, TMEM135, EGFR, GAL, MEOX1, ADCYAP1R1, RPS17, IL12A, DNAH17, CPT1C, MAP2K6, HNF4A, CEP192, TNXB, SLC51B, KLHL13, LTBP1, MSS51, TENM3, TFF1, PC, SEMA4B, RAC2, ZBTB20, PPM1H, TMEM42, PHLDA2, NCKAP5, MTX3, EPB41L1, MMP1, XDH, FARP1, RGS2, ANKRD37, PTPN22, FBXL17, COL12A1, FERMT3, ROMO1, GPRIN2, ECM1, BZW2, ANXA8, ALOXE3, SLC26A9, HAS3, RNF222, UNC13B, RAET1E, HECTD4, LAMA3, ACE2, AKR1C3, ADTRP, MOK, KRT81, WNK4, PTPRD, GPSM3, SLX1B, IL17REL, FAM219B, ANO2, ABHD17A, FOXN1, FGFBP1, BCL2L15, PPP2R5B, IL2RB, SCARA3, NDUFA7, SLC35D2, UBE2E3, KRT34, LCP1, SMIM29, ATP6V1G2, ITGA2, ANKRD2, ALPG, TSPAN8, SLC7A8, ZNF699, NOS1AP, LARP6, ANKRD36C, SH2D5, MTM1, IRAK2, COL17A1, KLHL8, PSCA, CNFN, WFDC3, GOLGA8K, TCAF2, B3GAT3, EPS8L3, TIMP1, JAZF1, PDE7B, GPHRB, GPR3, MIOX, ZDHHC14, ACP5, PSTPIP1, ECE2, TM4SF19, CHAC1, IL33R, BBS4, ADAMTS16, ATP6V1C1, PLA2R1, POP7, CCDC17, GPHN, TCEAL1, ATP11C, POLA1, VGF, SHISA2, TYMP, PTX3, PTK6, ASPM, FOSL1, INHBA, ZNF485, F2RL2, LAT2, ERRFI1, NEURL3, SERPINE2, TRIM31, ITPR1, PHLDA1, ZNF704, SPRY4, TAF11, RND1, ALDH1A1, NECAB2, PLD6, TTYH2, VTI1A, MAFF, SLC45A3, CLTRN, SH2D1B, NPR3, HACD2, POTEE, GNRH1, SLC25A45, SAMD11, TMEM117, SLFN5, CD99L2, CSF2, NT5E, ALPP, CASTOR1, GYG2, DMBT1, PKD1L2, FOXL1, RPS28, SCFD2, ANAPC11, PLEKHA7, SERPINE1, LGALS4, ACACA, BNIPL, NEBL, MTUS2, CASP1, PIEZO1, IL24, JCAD, AKNAD1, PPM1J, POTEJ, KANK1, HBEGF, PRP4K, IFI16, CDK14, P2RX4, PIK3IP1, CADPS2, TRPM2, ARHGAP10, NPNT, SIL1, IGDCC4, TTC28, NR1D1, MEFV, ACTBL2, SYNC, MCCC1, NBEA, UPK3B, HS6ST3, PKD2, CYTH4, GDF15, TRAF1, PTPRK, OLFML1, SORCS2, DELE1, PIEZO2, ZBTB43, ROBO1, FAM24B, ZNF599, WNT7A, NPHP3, MALL, CD68, ZNRD2, ICAM1, MYEOV, KIR2DL4, CRB2, CPLANE1, G0S2, TM4SF4, RNF182, EXOC6B, CREB3L3, RPL37, GABRA3, ARHGAP18, PKP4, CCDC136, EYA4, TINAGL1, HECW2, GADD45B, SLC16A14, CCRL2, SLC22A3, BHLHA15, CYP11A1, GGTLC2, DHRS3, BICC1, PNLDC1, VAMP2, MT1X, TLN2, SLC7A7, ADK, ADGRB1, MYLK3, CDH16, TBX2, IL1A, MAPK13, KRT78, ANXA4, NPHS1, ADARB1, ARHGAP9, TMEM158, GSTT2B, SYT1, TPTE, ADM2, SAT1, NOCT, MT1G, SESN2, SLC25A13, MOAP1, MEI1, MAOB, IGFBP1, DOCK10, DLL4, APOBEC3B, KBTBD11, TOGARAM2, AOX1, DUSP6, COL5A2, TNFRSF10D, AGPAT4, SLX1A, CAPN5, SPIDR, PLAUR, SHCBP1, THRB, CPA2, PLIN2, MDFI, BNIP3, DENND5B, PDE1A, CTDSPL, SYNE2, AKR1C1, COL4A5, SLF1, DUSP5, FJX1, PADI1, GTF2IRD2, CAPN12, TRPV3, DYNLRB1, TFPI2, NSMCE2, CCDC171, CPS1, IL1B, PPP1R15A, DUSP23, EXOC4, MXI1, SPINK6, GAST, SPINK13, H1-2, GLIS3, PPIP5K2, JAG1, MBD5, AREG, ADAM22, PAG1, GOLGA7B, GADD45A, LCK, DIO2, DNAJA4, CHRNA4, SREBF1, DDIT3, RHEBL1, PAPLN, ITGB3, SETBP1, MT2A, KCNJ14, ZC3HAV1L, ANO8, BEST1, SALL4, NPY4R, ADRB2, EVI2B, NLRP10, C17orf58, USH1C, FCMR, ZNF532, PLCE1, PTPRR, EIF4EBP1, C1orf116, AKR1C4, TRIB1, DNAH2, SH3D19, SACK1A, MYLK, JUN, TMEM132A, FTH1, PDE8B, IQGAP2, RNF223, ZC3H12C, MUC16, GPT, SH2D2A, OSCAR, SLC1A3, PLA2G4C, FARS2, FAM86B2, SLC25A12, FRMD1, NFIA, DERA, FZD8, SPINT2, KATNIP, ADM, GAGE12D, MAOA, ATOH8, GPR132, ATF3, LRATD2, ASNS, ROBO3, TMSB10, FABP6, IL11, DNMBP, MORN4, POLR2I, CENPE, IL13RA2, F3, IPO11, NEGR1, LGALS9B, GOLIM4, GOLT1A, KIAA0825, VIPR1, PPP2R2B, SULT1A4, LSM7, CAMKMT, IFFO1, DOP1A, ALPI, GADD45GIP1, TJP3, KLC3, AKR1C2, ABCG2, PLCXD2, CD274, ABCC2, TRAFD1, HEATR5A, H4C3, KRT15, SLC36A1, SIPA1L1, PTAFR, TUBAL3, DHRS2, KLHDC9, SYTL3, NRXN3, RPL26L1, TIMM23B, SLC12A3, NT5M, MESP2, IL17RD, MTUS1, CEACAM1, IGSF10, KIAA1755, CIMAP2, CTSS, KLF6, STK39, ARHGAP28, GCNA, VAV3, ERFE, DLG1, BOLA2B, BOLA2, PCK1, HCAR3, TMEM156, STC2, UBR3, ZNF713, FCGBP, SDC4, SH2B3, PLA2G4A, IL15RA, LMTK1, CDH13, PDE3A, FTO, CENPP, IL18R1, PTGS2, MAGI3, MUC1, P2RX1, ZFP69B, COL4A4, SOX17, SYNE1, CPNE5, ATXN10, NCF2, MLC1, NOS3, SOD2, SPOCD1, ZNF165, SNCG, FASN, RASSF5, ESAM, HPCAL4, HK2, ABCA13, IL7R, SPAG4, BUD31, OSGIN1, ASB9, IL23A, CDCP1, YAP1, CYP4F12, TMCC3, UPP1, IER3, NRIP3, CD300C, RENBP, CHCHD3, LCN2, HCAR2, CXCL8, ANGPTL4, TTLL5, HSH2D, MSI2, SIGLEC9, ANTXR2, LOX, SLAMF7, NDUFB8, KCTD5, TMEM171, RPL35, CYP1A1, RPS19, TNFAIP3, AGFG2, ASPG, TMEM35B, PLA2G4D, IFIT1, SPINK5, BBC3, CCDC71L, MCUB, NHS, CHIC1, CD22, ZNRF2, ADGRG6, SECTM1, CAP2, LAMC2, S100A13, C16orf46, FA2H, CDC42BPG, RGS16, EPB41L4A, NPIPA5, ATG9B, RTN4RL1, RINL, MPZ, TNFSF14, SYT7, TMEM255B
